Gene lists read by software from the paper's tables and supplementary files (Rummagene). Names were converted to human gene symbols, whatever the organism studied; row order is not kept.

Genes (2007): HOXB8, SAR1B, JAKMIP2, FBXL13, KMT2C, UCHL5, MIMS2, SIX4, RBM6, NPL, LGI4, CCDC3, UVRAG, GUCA1A, ZNF770, TRNAU1AP, ABRACL, SERPINE2, PRCD, GNL3L, SYNRG, EPHA4, COL8A1, AHSP, SHISA2, LINGO2, VIT, GRIA1, TMCC2, RGS6, PHF20L1, CFI, RTCA, NID2, IL17RB, NUP62CL, PGM2L1, CENPQ, ZNF281, DLGAP4, KITLG, BEND4, TMEM125, PROX1, PARM1, LRRK2, IHH, UBE2T, SUSD5, ZNF12, WDR17, B4GALNT3, ALDH6A1, GATAD1, MED13L, ANLN, VEZT, TTLL11, RAPGEF5, RBFOX3, ZNF407, GATA4, ACSL6, ACER3, NAA15, PPP1R12B, ABTB3, DPYSL3, TACSTD2, HDAC11, NIPBL, CNTRL, ZNF91, HAPLN2, TMEM255A, UBE2QL1, NUDT3, PLEKHG3, ATP9B, FUT9, ZNF267, MYRF, ZNF518B, TJP1, PDE1C, DDX3X, RORA, CACNG3, AHCTF1, SLC4A8, BIVM, NR3C2, SMARCA1, NALCN, CYP11B1, STAU2, ICAM1, ANAPC5, EHF, PHKB, CNTN2, FAXDC2, PBK, BLCAP, SUN2, DDN, CASZ1, HSP90AB1, CENPB, ZIC1, ANGPTL1, MFAP3L, DAAM1, SPINK1, PIK3C3, MARVELD2, PKHD1L1, RECQL5, SLMAP, PCBP2, WIZ, MFSD2A, GALNT16, ACTR3C, GLT1D1, DPP6, VPS13A, DIP2B, SUSD4, PROCR, UBIAD1, GABRB2, SNED1, SIX3, CHORDC1, SOX13, SLC5A11, UNC80, SGCG, VEGFD, TESK2, TCF7L2, NRK, C2CD5, SLITRK4, JCAD, CHRAC1, ANO3, TRNT1, RASA2, CHMP4C, NREP, POC1B, MOB3B, MEIS1, NDUFAF4, TRPM6, PSD3, ERICH3, MAVS, TNMD, ESRP2, CRKL, ITPR1, ZBTB35, CAPN3, PCLO, SYT12, ARHGAP32, DRP2, GPRC5B, STYK1, EIF4G3, DPYSL5, CAMK2D, ELAVL2, FRMD5, E2F3, SGO2, EXT1, PKP4, ZNF385D, IVNS1ABP, UBE4B, CX3CL1, ZCCHC12, SOX8, TAF1B, COXFA4L2, KNL1, RAB3B, CLASP2, TC2N, MRS2, TRMT10C, SLC30A4, TAFA2, CHN2, SRSF5, HSPH1, TRIM59, MYO1D, NUSAP1, TGFA, BOC, CLDN11, TLCD4, COLEC11, ADAMTS14, ZNF420, INHBA, PRPSAP1, CLEC7A, ZNF207, ZHX1, VEGFA, DIPK1A, LZTFL1, CMYA5, GJB1, AFF3, LGR5, ANO5, DCTN5, TAPT1, GNL2, PLEKHA5, BICD1, CLMP, CYP4X1, TAX1BP1, RASSF3, UEVLD, WDR20, PREX1, SMIM5, LRRFIP1, PLN, CX3CR1, P2RX7, DNAJC22, GRIP1, GRIN1, L3MBTL1, S1PR5, ACKR4, AKAP12, INA, RB1CC1, MND1, BCOR, USP47, MDM4, SEMA4D, CWH43, PHLPP1, BMAL2, INMT, CSRNP3, TOX, HOOK1, SPTBN2, TFAM, STAMBP, PCDH20, PPP1R12A, APLP2, RTN3, LDLRAP1, DSEL, SH2D4B, PKNOX2, FAM107B, ATP10B, PKN2, PRR18, TFF3, CAPS, MAMDC2, RORB, ENPP3, CTNNA3, GPR155, ARF6, DPYS, GSTA1, SLC4A2, GPHN, PDE8B, KIF14, CWC22, PIGU, SDC2, AKT3, RBM5, AFMID, ZNF25, SCN2A, TYMS, SDK1, ARHGAP23, MYT1L, RCL1, GATA6, PAK3, AKIRIN1, TMC6, HTR2A, ATP2B1, NTRK2, VWA1, PICALM, SOX17, CHRNA3, NGB, TRIM58, FOLH1, CYB5R2, ST6GALNAC5, LIX1L, CCNE2, ABI3BP, LAMP5, PRLR, CDH9, EDIL3, ARIH2, PERP, RYR2, CERS6, PAK5, NEXMIF, FOXL2, PWWP3B, CD72, RPGRIP1L, RPS6KA3, PAK1IP1, MSRA, VDAC3, GPIHBP1, LAMB1, GALNT12, FOXG1, PRR15, PLXNB3, PPP3CA, CA8, SLC48A1, STK24, ZNF708, ARHGAP21, EFHD1, MOSPD1, CARMIL2, SF1, ABCA9, MCTP1, PTPRG, MUC16, HSPD1, RBP1, RNF213, ATM, IGIP, MAP3K20, LRP2, DBF4, PARP8, ARHGAP35, DOCK5, LRP11, TMEM235, SOX18, SCARA3, SECISBP2L, ACSM1, COMMD8, PTPN11, HNRNPA2B1, DOK6, WDR76, ZNF658, MCAM, CCT8, BEND6, HSPBAP1, RASEF, KCNB2, KLHL24, CCDC30, P2RX5, FHL5, DOK7, VAV3, CCDC34, ZNF24, SYTL2, CXCL8, GCC2, KMT2E, TTYH2, E2F7, AIF1L, SH3GL2, DLK1, GRIA3, BCL6, ZNF536, RBMS3, TJAP1, SLCO3A1, ERP44, KCNS2, ASPM, LNX2, ASXL3, TNC, MACF1, WDR38, GABRA2, MFN2, MAT2A, DMD, LIAS, USP45, ZNF738, UBE2Z, SLC39A10, ATP2B2, MRPL19, THUMPD3, YEATS2, LARP1B, PLCXD2, ESRP1, THRAP3, ACTB, CDKL1, THUMPD1, RUNX1, JTB, PLXNB1, EZR, APP, CEP68, SPSB1, FAM124A, PLPPR3, SSX2IP, IGF1R, RUNDC3B, ST8SIA3, FBXO7, STAP1, MYL12B, KIF15, BSN, PPP1R16B, GNAQ, PCDH9, GPR160, CUL4A, DIO2, PLCL1, HOXD10, JADE1, RNF125, HHATL, SMARCC1, MTSS1, RGS4, PHACTR3, FAM133A, HDAC9, LMO3, CADM2, CACNA1B, RABGEF1, LIFR, NRGN, GCNT2, EMC10, RBBP6, FKRP, RHPN2, MGARP, MS4A8, FOXP2, MYO9A, ADRB1, PHLDB1, GPBP1L1, HADHA, MATCAP2, MLLT3, CCDC181, SIAH1, MTSS2, PDE4D, ATG5, NLGN3, HSPA13, GPM6A, HECW1, TIA1, PKD1L2, IGF1, ELOVL6, RIMS2, KIF5A, ANGPTL2, TMCC3, BBS7, ZNF488, TSN, TCFL5, C4BPA, EPHA5, NRG1, UNC5A, TREM1, PCED1B, TESPA1, F13A1, IPO7, CBX6, SYNPO2, SYNE1, CERCAM, TSC22D4, ITGA11, SDR42E1, SORT1, GPR37, CAP2, TRABD2A, ST7L, LOX, KCNJ3, SYNPO, PSMD6, CDK14, ZKSCAN1, CACNA1D, CPOX, ADAM9, IL20RA, ABHD17B, FBXO32, UBASH3B, HECTD2, GRAMD1C, ROPN1L, SYDE2, PLAAT3, TMC5, SNX19, ASXL1, EXPH5, LRRN3, KLF7, SLC2A3, RAP2A, CPXM2, KCNJ4, SCN1A, ITGB1, ASPA, RNF6, REEP3, BACH2, LILRA5, COPB2, PIK3R1, CNOT4, TP53BP1, BCL11A, ELAPOR1, AGR3, RUNX1T1, TCF4, WIPF1, COL11A1, SLC31A2, SLC16A7, RERG, ADCY2, VIPR1, PGC, CNTN1, LPP, PAAF1, ZFPM2, TUSC3, EIF5B, PAIP1, ANXA1, PLPPR5, GPBP1, RAB30, PKIA, SYNE2, ZNF654, PLEKHG4, CADPS2, FLRT3, CP, HINT3, IQCK, FREM3, ZNF174, MYO1E, DENR, RAB12, CENPW, FBXO9, PGM5, PRIMA1, MAPRE2, UBA6, DNAJC10, SERPINB9, GFRA1, ZNF23, HIP1, RPP30, SFRP2, TXLNB, SLC6A20, HIVEP2, GCNT3, APLNR, REV3L, EEIG1, RRP15, TIFA, ZNF334, UTY, WIPF3, UBXN4, INPP4B, HELLS, CTNND1, MAP4, DENND5B, BLTP3B, CD1C, UGT8, PUS7L, ZNF586, GRM5, MRTFB, MOG, SPIDR, HPSE2, CAMSAP2, TRAPPC10, DPCD, GGA1, SSB, BDNF, FSD1L, PGBD5, ARL17A, ATAD2, CBFB, PPP6R3, ERBB4, CHML, CD200, KLHL23, PPP1R21, ITSN1, TENT2, NRIP1, SEMA3B, MPP7, NFKBIZ, SHROOM3, PRPF40A, CIITA, ZFYVE16, USH1C, GNB1, CBLN4, KPNA3, MAL, ITCH, TNFSF13B, SNRPN, MEF2C, SORBS2, MS4A7, IL6ST, KIFC2, JMJD1C, CEACAM8, SYPL1, NUFIP2, ARFGEF3, GREM2, PXK, MKX, SGCA, BLZF1, NWD2, ALCAM, IGFBP5, PRICKLE2, WSB1, NOC2L, WDR59, MDGA2, CERT1, ITGB8, NDST3, TRMT9B, RHBDL2, CHD1L, SLC25A13, BACE1, HSFX2, NIBAN3, ATF2, PIAS1, SPOCK3, GREM1, KMO, GCLM, ACY3, COPA, MORC3, APCDD1, QKI, EPHB1, CCN4, CLTA, PRDM2, ITSN2, TM7SF2, SHB, KIAA1210, GRIK2, CNTNAP2, MTERF4, MKI67, STRAP, TFCP2L1, HOXD1, PTK2, SH2D1B, ATL2, PARPBP, JMY, BTBD7, NEO1, SNX1, DIS3, ADAM12, KCNQ5, MECOM, CCL21, PAEP, THBS4, WNK1, THRB, DCUN1D5, USP36, CAVIN2, VTCN1, PHF14, IKBIP, DAO, ODF2L, PER1, HLF, SHROOM1, EMX2, RHOT1, GUCY1A1, IDO1, ATG12, CPEB2, IVD, AIDA, TPPP, JADE2, BANK1, LANCL3, FAIM2, IGL, GALNT6, SHANK2, TTR, RXFP1, CNTN3, SCARB1, LZTS2, SRSF1, RASL11B, URI1, SMDT1, BRF1, KPNA4, MAP9, PLD1, UBR2, CTNNB1, RBM24, ANKMY2, ZWILCH, HS3ST2, CEP85, SBF2, ZNF224, CD79A, MYNN, H6PD, KLF13, SCUBE2, MAP4K5, PTPN5, LIPA, PDE3B, CAPZA1, PTP4A1, TWIST2, ST6GALNAC1, SAMSN1, EPB42, TSPOAP1, HLA-DQA1, NAIP, DZIP3, ZNF721, SKIL, FARP2, GM2A, SAMD4B, ARX, SNX2, CTF1, NXPH2, CHRM3, PRRG4, NUDCD3, OTX2, DYSF, CNKSR2, XKR7, PTPRR, SHC3, SLC26A7, ECEL1, AADAC, GALNT15, PSPH, SPRED1, CIRBP, RTKN, NALF1, CDCA2, OLIG2, USP46, FGF1, FGF9, DCAF13, CTSV, TTC39B, PRSS35, FBN1, SMAP2, STK17B, RFFL, RPP25, DLGAP2, ZNF148, FIBIN, MEF2A, SPEF2, RIT1, COL26A1, HS3ST3A1, PLK2, KLHL14, PURG, USP1, TMEM132C, MCF2, CPEB3, DLG1, SLC35F1, GRIN2A, FAM13A, PLLP, ZBTB16, CELF4, TMEM63A, PPP1R9A, TSPAN12, PPP1R14A, AKAP5, TEX9, XYLT2, INPP5B, KRT17, FAM162B, POPDC1, OMD, ERBB3, FRAS1, CCNB1, NPAS3, SCD, GLTP, FST, ADA, ATP2B3, TCL1A, CD74, SIK3, POLK, SATB2, SNRNP40, RASGEF1A, FCRL1, PCSK6, TUNAR, TRAPPC6B, CERS2, GTSE1, CREB5, PDE7B, HBM, AGAP2, VSTM2L, C7, ARL4A, RARS2, TMC7, GNG2, TRIM2, HARBI1, SHISA9, ZBTB1, KCNT2, KATNA1, EEPD1, ZBED3, ZNF559, OGT, AREL1, RANBP9, OSBPL1A, NTRK3, LCE2B, PIEZO2, LPAR3, SLC12A2, CDH1, FBXW7, PDP1, BTC, LRRC46, ITGB6, ACSL1, GRHL1, OBI1, MYH10, PCYOX1, REEP5, FOLR1, EPS15, GLIPR1, STXBP6, FAM234A, MAP7, SLC17A7, CCDC146, ATP5PD, DBF4B, KCNMB4, FKBP5, SLC47A1, NAMPT, NAA40, GSN, UBLCP1, TRIM62, CAPSL, HRH1, STOX1, MUC5AC, CHRNB2, SERPINA1, GJB6, FREM1, LIG4, EBAG9, RASGRF2, CIBAR1, RASGRF1, SGK2, ARHGEF37, CASQ2, SMOC2, RILPL1, PLEKHH1, CHODL, EFS, RALGPS2, GNS, SEC31A, SLITRK6, PTGS1, LMF1, HOXB3, SKIC3, CXADR, TMEM132B, WFIKKN2, SLC3A1, TLE4, TSEN54, ASRGL1, TRAFD1, SRSF4, ATP1B3, PLCB1, ZNF70, KCTD14, SPATS2, APBB2, RAB9B, TTC9, PEDS1, RIOK2, PHACTR2, BOK, DAPK1, PALS1, FHIT, PLXNA4, ECPAS, XK, LEPR, PAK6, UGCG, MAPK10, CDC50A, CDR2L, RPRML, TRIB2, FAT3, SACK1D, IL17RA, MDM2, SLC1A2, RUFY2, FEZF2, PSAT1, CDC42EP1, CABP1, DLGAP1, CDH18, PRAG1, CACNA2D1, TFF1, MGAT4C, SHISA6, MICU3, CCL18, SORCS2, USP53, LDB3, CYP11A1, TGFBR3, MLIP, FAM169A, IGFL2, HOOK3, AQP11, CCDC80, QTMAN, ENOSF1, TTC3, STXBP5L, ENPP6, SORCS1, RNF180, MPPED1, PRKCQ, COG3, SARAF, CNTNAP3, CTNS, TFR2, SNCA, NEK9, PTPRD, SOD2, LARS1, STRADB, UBXN6, CNP, HIPK2, H2AX, TENM2, TENT5A, DNAH17, CEP290, FCRL2, DCC, SHCBP1, TMEM64, SMARCA5, SIRT2, CDC14B, DNAH12, PCDH7, NOL4, PAM, PRDM1, PLEKHS1, PTGFRN, TMEM196, PRKAB1, GINS2, PSEN1, USP54, PDIK1L, PTPRT, CEP152, ANK1, TSPAN13, CLU, TMEM176B, CDC42EP2, SEMA6A, YIPF5, SLC24A2, EPB41L5, PRRG1, CD47, ZNF276, RANBP6, MAGI3, NHS, CBFA2T2, UNC5D, PNPLA8, COL9A2, NACAD, SNAP23, ANAPC4, G0S2, MZB1, EYA2, TGFBR2, ADAMTS9, QDPR, KCND2, SCN7A, SYNJ2, EPB41L2, KALRN, ZNF292, RPH3AL, TMEM130, WDFY2, ZDHHC9, ARHGEF2, KNOP1, PLGLB2, FXR1, ARHGEF25, ACSL4, KBTBD8, HPN, PLPPR4, CNIH4, NRXN1, SULT2A1, CABP7, FBXO45, TMEM139, CLOCK, KMT5B, RAPGEF4, TCF21, NHLRC3, RSPH1, MACROD2, ICOSLG, KANK4, CSMD1, KRT222, PACC1, WDR72, AGPS, RHOU, CCDC85A, EBF1, DCBLD1, LMOD1, DBT, SPDEF, VPS53, EIF2S3, SCARB2, NR4A2, ARHGEF28, TP53INP2, GARRE1, GBP1, VPREB3, UNC5B, STT3A, PSMD1, PRUNE2, MOB3A, FZD10, PPIG, SMARCA2, FCAR, SYT11, DENND1B, CRYGD, JAK3, CAMK4, MUC5B, MAP2K5, RSF1, BLOC1S3, TNKS, PRKAR2B, ELL2, TSPAN15, BNC2, B4GALT1, SIAE, EPHB6, EFHC1, KCNE3, KCNQ3, MPHOSPH9, FREM2, CLN8, WSCD2, RACGAP1, CCDC88A, HNRNPM, FBXL7, NEGR1, ANKRD13A, SMKR1, ADAMTS6, PRICKLE1, DCAF7, CYGB, LRRC31, TSPAN8, TRPM3, SHISAL1, OSBPL8, SFRP1, MAST1, CDON, CYTH1, CROT, AMER3, RBP7, STAT2, AP1S2, MS4A3, ATP8A2, VAMP3, MBNL2, PRF1, PRKAR1A, GTF2H5, RPS6KA6, TRIQK, ESF1, QSER1, CEP295, HSD3B2, PYROXD1, RIPOR2, MS4A6A, CLMN, HACD3, SYT5, PADI2, DCDC2, GAB1, GLS2, NELFA, CDCA8, FANCA, CYP17A1, MICALL1, EXTL1, AZIN1, FIGN, MVB12B, NPY1R, CNTNAP4, ATAD2B, TMTC1, SBK1, ADSS1, GPSM2, LIPI, GAB2, NEFH, CLIC6, SYNJ1, WASHC4, TTC33, RUNDC1, JAZF1, PDGFC, SNTG1, BCAS1, CANT1, MATN2, ZNF280B, KIAA1549L, TRERF1, UBN1, MYCBP2, SMURF2, LPAR1, RASGRP1, TBC1D30, CHRM1, PAG1, ERBIN, LRP8, ZDHHC17, FOXA2, NEK3, BIN1, MSH6, TXNIP, CACNB4, CXCL14, LSAMP, NRBF2, CLIC4, MTPAP, SEPTIN11, COLGALT2, PPL, GINS1, JAM3, TMEM120B, DLL1, ADAMTS18, DUOX1, COL19A1, HERPUD2, ADGRE5, NPTX1, S100B, ALYREF, FAT2, PCDHGB6, HYDIN, RIF1, EIF5A, PRR5L, ST8SIA1, ZNF711, CNTN4, S100A8, AGPAT4, FNDC3B, SPTLC2, FNBP1, ZNF208, PRDX3, THAP2, KLK12, ZNF264, TCAF1, CST1, SLC35D2, NUP58, GNLY, UPF3B, ROBO2, SH3GL3, OSBPL6, FRMPD4, ZDHHC21, ADAMTS5, CLIP1, FAM222A, MIB1, EPS8L1, BHLHE41, ZFX, PACSIN3, ARPC4, KLHDC10, SFSWAP, G2E3, MGST1, SEPTIN8, RALYL, FAM171B, FBXO41, INTS10, SALL1, FBLN7, TSHZ2, RBAK, GUCY1A2, CHL1, MSRB3, ZNF468, SS18, CD53, NXPE3, NSUN4, PI15, DPY19L2, MGP, PDE8A, SYT1, SLC22A15, ELF1, THSD7A, HAL, LRRC37A3, KCNK10, COLEC12, GPR62, DPP4, SCGB3A1, DEPTOR, BCL2L2, SOCS3, FGFR1OP2, DNAJC7, ZDBF2, SERINC5, PACSIN1, TF, SCN4B, STXBP5, ABHD13, ZNF652, TMTC2, SLU7, SHPK, LLGL1, DHCR7, ADAMTS3, TSPAN5, DNAL1, LRRTM4, MAP6D1, ADIPOQ, NBL1, PRR11, ZBTB10, YPEL5, PCMTD1, CLIP3, CD69, ASPHD2, LANCL1, DBNDD2, SCN3A, PBDC1, FAF1, TENT4B, HLA-DRB1, CITED2, ELAPOR2, EPB41L4B, SATB1, ABCA2, SLC6A9, MAN1A2, HBB, HBD, MOBP, SNX16, PLCB4, EPAS1, CCPG1, RGS7, ANXA13, TMTC4, ERLN, MARCHF11, HAUS2, TRMT6, HS3ST3B1, EGFL6, ANKRD11, KCND3, FRS2, STON1, RIMS4, ST18, TMEM165, EXOC6, PROK1, ATP8B3, PPP1R3C, HOMER2, POLE4, N4BP2, MS4A1, HBEGF, FDPS, CPM, SNTN, SEMA6D, METTL16, ARHGEF7, HOXC10, MAN2A2, SLC26A4, HCN1, ECT2, NUDCD1, ARID4A, CIMAP1B, KPNA5, LRRC2, EPB41L3, DNAJC17, ANKRD49, SLC4A1, SLC36A4, CKAP2, SRRM2, AZI2, BSDC1, PKIB, MMP16, FRYL, COCH, NKX2-2, RAB3IP, CENPK, SLCO5A1, MSI2, PTPN18, OPALIN, LDLRAD4, ZNF160, NDE1, NGFR, TRMT10B, CDC37L1, CHD9, PTCHD1, GLRB, POMGNT1, CLEC3B, SLC45A3, CAPS2, STK17A, AOX1, RAD21, SNX10, EIF5A2, PLCXD3, PGLS, ARHGAP1, LATS1, NYAP1, FLRT2, WDR86, SP2, PAQR6, CCSER1, NPIPB3, NLGN4X, DNAAF6, NDRG1, ZFP1, SSBP2, ABCB1, SLC25A37, TRHDE, STRBP, LAMTOR5, ACE, WWP1, ROCK2, SLC24A5, TOMM22, PDK4, KIDINS220, SCAF11, KIAA0319, ZNF655, SYT15, FIS1, TSPAN2, SORCS3, FOSL2, SOX10, NENF, EFNA5, GABRG1, KRAS, APC, PRKG1, BLK, KLK6, ZIC3, CDK17, TNFSF10, NCOA7, PPP2R5E, NUF2, TCN1, MYLIP, STOML1, DOCK4, LY9, PGR, MYRIP, TBL1X, ARL15, NPC1, CDK19, HOMER1, INIP, SYCP3, TMEM151A, PIP4K2A, MROH2B, DNAJC21, PIK3C2B, ABTB2, HUWE1, PCDH19, DZIP1, OGA, ABAT, CPPED1, DRAXIN, TTLL4, SYBU, CREBRF, OTUD7A, SLFN5, PABIR1, SFRP4, TPM4, PDE1A, NCKAP1, COPS2, SLC13A3, UBQLN1, NELL2, COL4A3, ZNF184, RCAN1, ANKRD18A, IFT27, ACSL5, KLHDC8A, CDS1, MAX, PTGS2, GAS7, PPP4R3B, CDCA7, NCAM1, CA1, TOX3, UGT2B7, VRK1, RBM26, PARP9, NFATC3, CSMD3, BAIAP2, DDX10, COL8A2, SCNN1G, SGTB, RBBP9, LTF, CSNK1A1, ITPKA, ELAVL4, ELOVL1, SMIM43, WHRN, SLAMF8, KLF3, ELF3, CASP2, WNT16, RLIM, HS2ST1, XPO1, CCL26, LAMP1, TMEM170A, ETV1, RAB27B, RSPO3, OPN5, TXNL1, GOLGA7, DOCK9, SLITRK3, THSD4, SLC8A1, GDA, BTBD8, CXCR5, TMEM168, COPG2, CYP21A2, SRP72, PPIL2, CBX3, CRBN, DHX9, CHSY3, KIF21A, LY6H, GALNT4, FZD3, LRRC19, EPHA7, RFTN1, RPRD1A, SYT9, AASDHPPT, CRIM1, HGF, CDK13, NIPA1, DEPDC1, PPP2R2C, GRB14, TMEM144, H4C8, IREB2, SLC38A3, HLA-DOB, HIBADH, TSC2, ASPH, BRCC3, KAZN, KCNJ2, IGFBPL1, GATA2, ZNF268, AKNAD1, SRPK2, ANO4, ZNF275, PTGER3, RTN4, RTN4RL1, NIPAL4, RESF1, HIPK3, SEPTIN4, GPC6, KIAA1217, LEFTY1, SLC30A5, RIN3, SLC44A5, FA2H, LIPF, REEP2, PRND, SYNJ2BP, MIX23, SLC44A1, AZIN2, POGK, ACP3, FSTL5, TENM1, POLR2J2, EGR1, ARHGEF12, AGO2, ATP8A1, PCDH10, ADGRL2, GPRIN1, CTTN, MAP2, CDKN1C, MTCL2, ZCCHC7, SCNN1A, PDLIM3, CHAC1, CDK18, DLX6, SERPINE1, FBXO11, TJP2, PRKAA2, STK26, ZNF804A, LHPP, LGI1, FABP4, CCDC102B, THSD7B, ARSJ, LMAN1, BLOC1S6, LHX2, MTUS1, USP22, USP30, ITFG2, GARIN5A, CYP4B1, UBE2U, BEST1, CAMSAP3, VASH1, HDGFL3, PTPN23, TTC7A, GPR22, CADM4, FCRLA, LIMS3, STAR, STX16, STEAP2, GPR39, UNC5C, TEX10, GRHL2, THBS1, PHF3, SYT4, MMP26, DEPDC1B, SREBF1, FNTB, DNM1, COMMD10, CD22, PRELP, EML5, CMTM5, TGOLN2, PRL, PANX1, LVRN, APBB1IP, COPS8, HSPA1L, CPED1, IL27RA, ADGRL3, LARP6, LUC7L2, ALAS2, ERC2, RGS7BP, CNKSR3, NLGN1, BICDL1, RBM25, LLPH, LRP1B, CNDP1, HHIP, DSTYK, GNAS, MOB1A, HSD17B3, SCN3B, KCNMA1, FNDC1, GALC, PAX5, PNISR, PPP1R1B, AP1M2, SELENBP1, ZNF367, CEP126, ARPP21, MRPL41, RASSF2, ITFG1, EML2, SPAG9, DNAJB14, TPSD1, ANKRD12, HSPA12B, PTPRM, ENDOD1, CADM3, UNC13C, DHRS9, RGS16, NOG, MBP, ADNP, CDC20B, CD24, NASP, LMTK1, SPON1, SLC2A5, PRKACA, ST14, SNX20, PPP3R1, P3H4, CPA3, DACH2, N4BP2L2, PSMB2, KIAA1755, GTF3C3, DIRAS2, NUP160, SPG11, CHN1, FRA10AC1, CA12, NRP2, TTL, DPH3, RIPK4, CLDN15, PENK, GRIA2, MON2, POLR2F, FGFR2, THBS2, KRIT1, PLPP2, CRB3, MUC6, CYP2J2, FCRL5, MCM7, NDUFAF7, OLFM3, CCDC110, DMRTA2, MMP11, MYOCD, DMRT2, SLC13A4, SLC46A2, OSBPL10, CEP89, PALLD, TTC39C, HEY2, IGSF11, TBL1XR1, SEC24D, AP4E1, EMX1, COL14A1, DMXL1, HLA-DRB4, SDE2, E2F8, KCNK12, BNC1, UBE2W, CHADL, SOHLH1, FHIP2A, FGL2, B3GALT2, COL9A3, CPNE5, PDZRN4, KCTD20, NRCAM, CCDC69, CLC, AFTPH, SLC12A8, MLPH, SUMO1, ATRNL1
Column: Table1.XLSX-Table_S1_DE_Probes-Unnamed_2
Caption: were discarded. The final dataset represents the entire gene set of all studies (Table **S1**)  Click here for additional data file

Genes (696): JAK3, SLC6A9, URI1, CCN4, HDAC9, PPP1R16B, NRXN1, PCDHA5, PERP, SKIC3, SYNE2, DEPDC1, PIK3C2B, SACK1D, BRCC3, PAG1, ST7L, FAM162B, ACE, HELLS, LMOD1, SYNPO2, TEX9, PPP3R1, CCDC3, BTBD7, PCDHA7, BOC, CBX3, MAP3K20, SLC6A20, S100A8, JADE2, C7, MS4A8, DCAF7, PLCL1, MYOCD, CCNB1, CPED1, ASXL3, LINGO2, OGT, RUNX1, TCAF1, ZFPM2, RARS2, ANGPTL1, CENPB, HPSE2, NUSAP1, CPM, RLIM, LCE2B, ECT2, PRR5-ARHGAP8, IGFBP5, SLITRK3, DOK7, PENK, S100B, SMARCA5, ZBTB16, RAB3B, THBS4, SHCBP1, VTCN1, ZCCHC12, GPR39, CCDC102B, GCNT2, FIBIN, RBM25, E2F7, CDH1, POC1B, CPXM2, EPB41L5, PRELP, KIF14, DAPK1, LOX, SLC47A1, NASP, PSPH, PABIR1, GATA6, ELOVL6, COL8A2, STXBP6, MAMDC2, PDLIM3, FBXL13, SERPINA1, ADAMTS5, ETV1, PCYOX1, MIX23, LAMTOR5, NPL, ATP1B3, CA12, XYLT2, ASPM, TUNAR, NEFH, TENT5A, BNC1, AP1M2, HAL, HSP90AB1, PTPN11, ACKR4, ZNF23, ESRP2, KLHDC10, HS3ST3B1, TMEM139, TMEM176B, HLF, MND1, ABTB3, CABP1, EIF5B, MOB1A, EZR, VAV3, CHL1, UBQLN1, TOX3, RGS7BP, LY9, SHANK2, PDE8B, EYA2, TRIB2, NAMPT, KNL1, LVRN, NAA15, LEFTY1, PAEP, SRP72, SPINK1, ENPP6, POLE4, FOXA2, LRRC31, GJB6, CCL18, CLDN11, UGT2B7, KRIT1, GALNT4, TRNT1, OSBPL1A, FHL5, PCDHAC2, LTF, FBLN7, ADGRL3, E2F8, SLC8A1, KCNK12, TFCP2L1, COL11A1, MIB1, B4GALNT3, FOXL2, CCDC80, HEY2, PCDHGB6, ANO4, CDC50A, PPP1R12B, ADAMTS6, NBL1, HOXC10, PGR, SERPINE1, ZNF148, ZNF24, MTPAP, NUP62CL, ACSL5, FKBP5, AP4E1, SDK1, RPP25, RSPH1, IGFL2, SLC2A3, FGL2, ITGA11, PDK4, ITFG1, SAA1, MZB1, TXLNB, TMEM132C, PRSS35, SHISA2, PWWP3B, DPYSL3, CENPQ, NIPBL, SCD, PALLD, HERPUD2, ZNF367, NUFIP2, EPHA5, GPC6, HOXD10, ERBB3, SDC2, FBXO45, MMP26, SOX17, PCDHA2, NPY1R, JAZF1, ROPN1L, GARIN5A, CNTN3, PBK, ADAMTS9, SHC3, PCDH9, SPEF2, GRIA2, PLAAT3, RIPK4, MGARP, PLXNA4, KIF15, IGSF11, NR4A2, BLOC1S3, RERG, TRAPPC6B, IHH, NTRK2, PLCXD3, CAPSL, PROK1, DLGAP1, EIF4G3, TRMT9B, PCDH10, TNC, FREM1, LPAR3, CLEC3B, WDR38, KMO, UGT8, ITPR1, PLEKHH1, MAP4, ACP3, CLU, SNTN, GABRB2, NRP2, COL4A3, CP, CCL26, GALNT15, VEZT, GRIA3, GRAMD1C, SEMA6D, FDPS, AKAP12, CBLN4, GPSM2, CTF1, HS3ST3A1, GFRA1, IDO1, EBAG9, PCDHA8, TFAM, CD22, TNMD, MATN2, GPR160, MEIS1, SALL1, MMP11, IGK, SLC46A2, TAFA2, REV3L, ST14, TMEM120B, CAPZA1, AIDA, ZNF208, SOCS3, TFF3, MFAP3L, TNFSF10, RUNDC1, CD24, CASTOR1, ASRGL1, TTL, SLITRK6, ARFGEF3, MTSS2, SLC38A3, WIPF3, ZNF275, CDON, DPP6, CABP7, CMYA5, LEPR, HAUS2, AKNAD1, SLC1A2, NXPH2, LARS1, SPDEF, SCARA3, CBX6, PCDHA13, MGST1, CENPW, NCAM1, PLEKHS1, STIMATE, SAA2, SHISA6, RBFOX3, TRABD2A, TRIM58, GATA4, OMD, UBXN6, RIT1, PRDM1, PCDHA4, AREL1, COL14A1, NGFR, CST1, C4BPA, MARVELD2, MKI67, NEGR1, MGP, PDGFC, PDE4D, MUC5B, HOMER2, DPP4, CDCA8, UBA6, IL20RA, ERLN, FBXO9, PKIB, PLD1, SCUBE2, COLEC12, SORBS2, UBXN4, HSPH1, GRB14, SLC26A7, EMX2, ANLN, ST6GALNAC1, TCF21, NRK, SOD2, MUC16, TBC1D10A, PBDC1, GLIPR1, PGBD5, ELL2, RCAN1, FBXO32, GPIHBP1, BTC, THBS1, INHBA, FAT2, UBE2U, STEAP2, CLMP, SHB, FAM169A, GPM6A, CHRM3, EPHA4, YIPF5, CACNA1D, PPP1R3C, CDCA2, GINS2, PARP9, ABI3BP, LIMS3, F13A1, EXPH5, TPM4, KRAS, USP46, ADRB1, RAB3IP, SNED1, RXFP1, GCNT3, COLEC11, CREB5, PSMD1, DNAJC10, TMEM196, PPP2R2C, SFRP2, KCND2, MLPH, HSPBAP1, FNDC3B, VEGFD, TMC5, DIO2, ECPAS, TSPAN2, SLAMF8, MCF2, SYT1, TTC3, NALCN, CLDN15, BEND6, KCTD20, PGM5, ENPP3, ANKRD20A1, ELAPOR1, RAD21, UGCG, FIGN, HIP1, BDNF, TSN, PCED1B, SERPINE2, EGFL6, GAB2, PPP1R1B, SFRP4, TMEM132B, GTF3C3, SYNJ1, ECEL1, SDR42E1, PCDHA1, CTNNB1, TNFSF13B, CRB3, MAGI3, ANXA13, SHROOM3, BCL6, PER1, NUDT3, LRRC2, FZD10, PDZRN4, THUMPD3, FLRT3, UBE2T, PCDHA10, EIF2S3, ADAM12, CCDC69, MOSPD1, CYP4X1, EPB41L3, UPF3B, GBP1, HOOK1, CDC20B, IL6ST, SYNJ2BP, WFIKKN2, LRRC19, GREM2, B4GALT1, KCNT2, SOX18, SUSD4, APCDD1, STK24, CDCA7, PLK2, EHF, PCDHA9, ERICH3, DNAAF6, PCDHA3, RSPO3, MSH6, CD1C, DLX6, BLOC1S6, HACD3, NPAS3, CNTNAP2, SMURF2, DNAH12, GRHL2, CA8, SLC39A10, SCARB1, DENND5B, APLNR, TGFBR3, RASGRF2, MSRB3, ACSM1, SGCA, SMOC2, NUF2, CLMN, CITED2, DBT, GNL2, H2AX, RASSF3, CWH43, AQP11, TRMT6, SRPK2, INMT, IKBIP, SBK1, CADM3, ST8SIA1, CFI, RASEF, COG3, COPG2, IL27RA, FNDC1, DEPDC1B, SCGB3A1, GLT1D1, TMEM130, SCN7A, TSPAN12, DNAJC22, PTGER3, RBMS3, BNC2, SLC12A8, DCBLD1, WSCD2, TMEM255A, FST, THSD4, CHODL, GALNT12, FREM2, TREM1, ANAPC4, PKHD1L1, LLPH, ARHGAP8, EGR1, CAPS, CASZ1, MS4A7, PROCR, WDR72, ITGB1, TSC22D4, ASPH, CCL21, GINS1, IL17RB, LIFR, UBE2QL1, PKD1L2, SFRP1, MUSTN1, THSD7B, KIAA1210, MTCL2, PDE7B, LRRC46, SYTL2, KCTD14, MIMS2, PI15, KPNA3, IGL, PCDHA11, RORB, FAIM2, CCDC146, RBM24, ADIPOQ, DPH3, AASDHPPT, ATP8B3, CYP4B1, CIITA, GRHL1, PCDHA6, KLHDC8A, ABCA9, NRBF2, POGK, GTSE1, LAMB1, FBN1, ESRP1, PHACTR3, CXADR, ITGB8, PTGS2, DPYS, STK26, PRR11, PLN, ZKSCAN1, VIT, DCDC2, PPP2R5E, AGR3, PCDH20, TGFBR2, SPAG9, CHMP4C, HSPA1L, LAMP5, SHISAL1, HOXB3, PCDHAC1, HOXB8, EPB41L2, ITGB6, PARPBP, ELF1, COL8A1, HDGFL3, FRAS1, ELF3, NOG, SCNN1G, ARX, SPIDR, PSAT1, PANX1, PTCHD1, PRAG1, MECOM, CENPK, PTPN5, AP1S2, SGCG, EPS8L1, SMARCC1, PRR15, MFSD2A, PRRG4, SLC3A1, AGPS, GDA, SNRPN, ZNF281, MKX, CERT1, ST6GALNAC5, HSD3B2, RPH3AL, TWIST2, GNLY, DIPK1A, RACGAP1, KATNA1, TPSD1, CAVIN2, NR3C2, RHPN2, NREP, PCDHA12, LIAS
Column: Table1.XLSX-Table_S2_DEGs-Unnamed_1
Caption: were discarded. The final dataset represents the entire gene set of all studies (Table **S1**)  Click here for additional data file

Paper: PMC5820528 (part 1 of 3)
